Paper: PMC9050819
Source: Rummagene, which extracts columns of genes from supplementary tables. Genes are given as human symbols even where the study used another organism, and not in the table's order.

Column: v1.xml-Table_2-Gene_Symbol
Genes (43): CAPN10, PRDX2, ALDH1A3, TH, ANGPTL1, THADA, PEPD, FASN, ACE, FBN3, F5, CYP11B2, SLC2A4, NFKB1, PLCB3, AR, APC, CPZ, MAP3K4, RPS6KA1, ABCA1, VEGFB, SRA1, NID2, PIK3CG, FGA, LIPE, FOS, LPA, HSD3B2, HLA-DRB1, INSR, APOB, TLR2, ATF4, NPPB, ADIPOQ, PKD1, ESR1, DENND1A, CR1, IGF2R, CD14
